Gene lists read by software from the paper's tables and supplementary files (Rummagene). Names were converted to human gene symbols, whatever the organism studied; row order is not kept.

Genes (6): CD33, FUT4, NCAM1, CD14, CD19, PTPRC
Column: 41598_2020_65666_MOESM1_ESM.docx-0-Specificity
Caption: in the frequencies of the tested immune cells between responders and non-responders (Supplementary Fig. **1**)  Supplementary Information

Paper: PMC7270107
